Gene lists read by software from the paper's tables and supplementary files (Rummagene). Names were converted to human gene symbols, whatever the organism studied; row order is not kept.

Genes (144): KLHL42, LGALS3BP, ZBTB2, TUBA4A, BTBD16, KLHL5, USP33, CUL3, BCL6, CCIN, ZBTB37, KLHL25, ZBTB45, ZBTB14, ZBTB7B, BTBD1, KBTBD8, KLHL1, KLHL22, ZNHIT2, ABTB1, LZTR1, ENC1, GAN, ZBTB33, KLHL6, ZBTB49, GMCL1, BACH1, PATZ1, KLHL28, ZBTB9, KLHL13, PSMD2, IBTK, ZBTB16, ZBTB35, ZBTB48, ZBTB34, KLHL11, ASB6, SPOP, KLHL27, KLHL15, ZBTB41, KLHL9, CUL4A, KLHL3, BTBD6, KLHL34, KLHL4, ZBTB8A, ZBTB7A, GZF1, NACC2, NOP56, NACC1, KLHL10, RNF115, ZBTB24, KLHL23, ZBTB43, YWHAE, KLHL36, ZBTB20, KLHL41, ZBTB44, KLHL29, ZBTB6, ABTB3, KLHL26, ZBTB17, ZBTB32, RECQL, TNFAIP1, KLHL20, KLHL40, TRIM5, KLHL32, ZBTB21, KLHL7, UBA3, ZBTB18, BTBD3, ZBTB22, ZBTB5, KLHL24, ZBTB7C, KLHL21, ABTB2, WDCP, KLHL2, BCL6B, TUFM, ZBTB10, PRDX4, ZBTB40, KLHL14, BTBD7, INCENP, ZBTB11, BACH2, HIC1, RHOBTB2, KBTBD7, KLHL31, KBTBD3, KBTBD4, KLHL12, MYNN, MYO1E, RHOBTB3, KEAP1, ZBTB3, RCBTB1, LUC7L2, IVNS1ABP, ZBTB1, KBTBD2, ZBTB25, ZBTB4, RCBTB2, KLHL30, ZBTB38, SPOPL, KCTD10, KLHL8, KBTBD11, KBTBD6, SLX4, ZBTB26, BTBD9, UNC45A, BTBD2, ANKFY1, ZBTB39, HIC2, ZBTB46, ZBTB47, KLHL18, BTBD8, KLHL17, ZBTB12, RHOBTB1
Column: elife-13841-supp1.xlsx-Sheet1-Supplementary_table_1_BTB_siRNA_screening
Caption: of the viral nuclear protein (NP) as read-out after IAV addition (Figure 1A and **Supplementary file 1**)  siRNA screen identifies BTB domain containing proteins relevant for IAV infection.A549 cells were depleted of individual BTB domain containing proteins by using up to 4 different siRNAs in a 96-well plate setting. After 72 hr of transfection cells were infected with IAV. Infected cells were visualized by immunofluorescence staining of the viral protein NP. The assay was quantified as described in the legend to Figure 1 and plotted as percentage (%) of NP positive cells compared to control (siControl). BTB domain containing proteins were counted as a hit, if IAV infection was reduced with at least 2 different siRNAs by 49% or more compared to siControl.DOI: http://dx.doi.org/10.7554/eLife.13841.014

Paper: PMC4846373
